Paper: PMC5983609
Source: Rummagene, which extracts columns of genes from supplementary tables. Genes are given as human symbols even where the study used another organism, and not in the table's order.

Column: ijms-19-01545.nxml--Protein
Caption: Therefore, high iron requirement is a significant feature of many types of cancer cells (**Table 1**)  Expression level iron metabolism-related proteins in cancer cellTFR1HighTFR2DMT1LCN2DcytbFerritin (FTH1, FTL)LowIRP1IRP2FPN
Genes (6): LCN2, TFRC, ACO1, IREB2, SLC40A1, TFR2
